Paper: PMC10835465 (part 5 of 6)
Source: Rummagene, which extracts columns of genes from supplementary tables. Genes are given as human symbols even where the study used another organism, and not in the table's order.

Column: mmc10.xlsx-Cluster_7-gene
Genes (36): CCR6, CD160, CD40LG, CD69, CEBPD, CKLF, CXCR6, DPP4, DUSP1, FOS, FOSB, GPR171, GZMK, IFNGR1, IL7R, JAML, JUN, KLRB1, KLRG1, LTB, LTK, MAN1A1, MYBL1, NCR3, ODF2L, PHACTR2, PLCB1, PRR5, PRSS35, RORA, SESN1, SLAMF1, SLC4A10, SPOCK2, TNFSF14, ZBTB16

Column: mmc10.xlsx-Cluster_8-gene
Genes (43): ACTN1, AIF1, CCR7, CD27, CD8B, EEF1B2, EEF1G, EIF3E, LDHB, LDLRAP1, LEF1, LRRN3, NELL2, NOSIP, NPM1, NUCB2, OXNAD1, PDE3B, PIK3IP1, RCAN3, RGS10, RPL10A, RPL12, RPL13, RPL18, RPL19, RPL22, RPL32, RPL5, RPL9, RPS12, RPS13, RPS14, RPS2, RPS23, RPS3A, RPS4Y1, RPS5, RPS6, RPS8, SELL, TCF7, TRABD2A

Column: mmc10.xlsx-Cluster_9-gene
Genes (63): ADGRG1, AHNAK, ANXA1, ASCL2, C12orf75, C1orf21, CALM1, CCL5, CD2, CD226, CD320, CD3G, CD52, CEP78, CLEC2D, CRIP1, CX3CR1, DSTN, EFHD2, EMB, FGFBP2, FLNA, GNLY, GZMA, GZMB, GZMH, HOPX, ID2, ITGA4, ITGB1, KLF3, KLRG1, LAIR2, LGALS1, MT-ATP8, MYBL1, NKG7, PATL2, PLEK, PPP2R5C, PRF1, PRSS23, PTPRC, RAP1B, RAP2B, S100A4, S100A6, S1PR1, SAMD3, SELPLG, SH3BGRL3, SPN, SPON2, SYNE1, SYNE2, TBX21, TGFBR3, TXNIP, VCL, YWHAQ, YWHAZ, ZEB2, ZNF683

Column: mmc10.xlsx-Cluster_10-gene
Genes (132): ABHD17A, ABI3, ADGRG1, ADRB2, AKR1C3, AOAH, APMAP, APOBEC3G, ARL4C, ARPC2, ASCL2, BIN2, C12orf75, C1orf21, CALR, CAST, CCL4, CCL5, CCND3, CD247, CD300A, CD63, CD7, CD99, CDC42SE1, CEP78, CHST12, CHST2, CLEC2B, CLIC1, CLIC3, CMC1, CST7, CTBP2, CTSC, CTSD, CTSW, CX3CR1, CXXC5, CYBA, CYRIB, DBI, DHRS7, DOK2, DTHD1, EFHD2, FCER1G, FCGR3A, FCRL6, FGFBP2, FGR, FLNA, GFOD1, GK5, GNG2, GNLY, GNPTAB, GPR65, GZMA, GZMB, GZMH, GZMM, HCST, HOPX, HSH2D, ID2, IFITM2, IGF2R, IGFBP7, ITGAM, ITGAX, ITGB2, JAK1, KLF2, KLRC1, KLRC2, KLRC3, KLRD1, KLRF1, KLRK1, LAIR2, LGALS1, LITAF, LPCAT1, MATK, MBP, METRNL, MTSS1, MYO1F, MYO1G, MYOM2, NCR1, NCR3, NDUFB7, NKG7, OSTF1, PFN1, PLAC8, PLEK, PRDM1, PRF1, PRSS23, PTGDR, PTPN12, PTPN4, PYHIN1, RAP1B, RHOC, RUNX3, S1PR5, SAMD3, SERPINB1, SH2D1B, SH2D2A, SH3BGRL3, SPN, SPON2, SRGN, STARD3NL, SYNE1, SYNE2, SYNGR1, TBX21, TFDP2, TGFB1, TPST2, TTC38, TXK, TYROBP, UBE2F, XBP1, ZEB2

Column: mmc10.xlsx-Cluster_11-Unnamed_0
Genes (28): ADH1B, ADH4, AGXT, ALB, ALDH2, ALDOB, AMBP, APOA1, APOA2, APOC1, APOC2, APOC3, APOE, APOH, CYB5A, CYP2E1, DCXR, EEF1A1, FABP1, GSTA1, GSTA2, HP, HPD, ORM1, RBP4, SERPINA1, TTR, VTN

Column: mmc10.xlsx-Cluster_11-gene
Genes (34): ADH1B, ADH4, AGXT, ALB, ALDH2, ALDOB, AMBP, APOA1, APOA2, APOC1, APOC2, APOC3, APOE, APOH, AQP3, CCR7, CYB5A, CYP2E1, DCXR, EEF1A1, FABP1, GSTA1, GSTA2, HP, HPD, LDHB, NOSIP, ORM1, RBP4, RGCC, RPS26, SERPINA1, TTR, VTN

Column: mmc10.xlsx-Cluster_12-Unnamed_0
Genes (15): BLVRB, C1QA, C1QB, C1QC, CD5L, FTH1, FTL, HMOX1, IFI27, MARCO, MS4A6A, MS4A7, PRDX1, SELENOP, SLC40A1

Column: mmc10.xlsx-Cluster_12-gene
Genes (21): AIF1, APOE, BLVRB, C1QA, C1QB, C1QC, CCL5, CD5L, CD8A, FTH1, FTL, GZMH, HMOX1, IFI27, JUN, MARCO, MS4A6A, MS4A7, PRDX1, SELENOP, SLC40A1

Column: mmc10.xlsx-Cluster_13-Unnamed_0
Genes (141): ADAM28, AFF3, AIM2, ALOX5, ARHGAP24, ATP2B1, BANK1, BASP1, BCL11A, BLK, BLNK, BTG2, BTK, CALHM6, CAPG, CCDC50, CD180, CD19, CD22, CD24, CD37, CD40, CD72, CD74, CD79A, CD79B, CD82, CHCHD10, CIITA, COBLL1, COCH, CPNE5, CTSH, CTSZ, CXCR4, CYB561A3, CYBB, CYSLTR1, DAPP1, DNAJC10, DRAM2, EAF2, EBF1, EGR1, EVI2B, EZR, FCGR2B, FCHSD2, FCMR, FCRL1, FCRL2, FCRL5, FCRLA, FGD2, GAPT, GGA2, GNG7, HHEX, HLA-DMA, HLA-DMB, HLA-DOB, HLA-DPA1, HLA-DPB1, HLA-DQA1, HLA-DQA2, HLA-DQB1, HLA-DRA, HLA-DRB1, HLA-DRB5, HVCN1, ID3, IFI30, IFNGR2, IFT57, JCHAIN, JUNB, LY86, LYL1, MAP3K1, MARCKS, MBD4, MEF2C, METTL8, MIS18BP1, MS4A1, NCF1, NCOA3, NIBAN3, ODC1, OSBPL10, P2RX5, P2RY10, PALM2AKAP2, PARP14, PAWR, PAX5, PKIG, PLEKHF2, PLEKHO1, PNOC, POU2AF1, POU2F2, PRKCB, PTPN6, QRSL1, RALGPS2, RASGRP3, RASSF6, RPS11, RPS20, SCIMP, SEL1L3, SMARCB1, SMC6, SMIM14, SNX2, SNX22, SNX3, SP110, SP140, SPIB, SSPN, STRBP, STX7, SWAP70, SYNGR2, SYPL1, TBC1D9, TCF4, TLR10, TMEM154, TMEM156, TMT1A, TNFRSF13B, TNFRSF13C, TPD52, TRIM38, UBE2J1, UVRAG, VPREB3, WDFY4

Column: mmc10.xlsx-Cluster_13-gene
Genes (153): ADAM28, AFF3, AIM2, ALOX5, ARHGAP24, ATP2B1, BANK1, BASP1, BCL11A, BIRC3, BLK, BLNK, BTG2, BTK, CALHM6, CAPG, CCDC50, CD180, CD19, CD22, CD24, CD37, CD40, CD72, CD74, CD79A, CD79B, CD82, CHCHD10, CIITA, COBLL1, COCH, CPNE5, CTSH, CTSZ, CXCR4, CXXC5, CYB561A3, CYBB, CYSLTR1, DAPP1, DNAJC10, DRAM2, EAF2, EBF1, EGR1, EVI2B, EZR, FCGR2B, FCHSD2, FCMR, FCRL1, FCRL2, FCRL5, FCRLA, FGD2, FOS, GAPT, GGA2, GNG7, HHEX, HLA-DMA, HLA-DMB, HLA-DOB, HLA-DPA1, HLA-DPB1, HLA-DQA1, HLA-DQA2, HLA-DQB1, HLA-DRA, HLA-DRB1, HLA-DRB5, HVCN1, ID3, IFI30, IFNGR2, IFT57, IRF8, JCHAIN, JUN, JUNB, LTB, LY86, LYL1, LYN, MAP3K1, MARCKS, MBD4, MEF2C, METTL8, MIS18BP1, MS4A1, MTSS1, NCF1, NCOA3, NIBAN3, ODC1, ORAI2, OSBPL10, P2RX5, P2RY10, PALM2AKAP2, PARP14, PAWR, PAX5, PDLIM1, PKIG, PLAC8, PLEKHF2, PLEKHO1, PNOC, POU2AF1, POU2F2, PRKCB, PTPN6, QRSL1, RALGPS2, RASGRP3, RASSF6, RPS11, RPS20, SCIMP, SEL1L3, SMARCB1, SMC6, SMIM14, SNX2, SNX22, SNX3, SP110, SP140, SPIB, SSPN, STRBP, STX7, SWAP70, SYK, SYNGR2, SYPL1, TBC1D9, TCF4, TLR10, TMEM154, TMEM156, TMT1A, TNFRSF13B, TNFRSF13C, TPD52, TRIM38, UBE2J1, UVRAG, VPREB3, WDFY4

Column: mmc10.xlsx-Cluster_14-gene
Genes (21): AHNAK, CD2, CD4, CD40LG, DPP4, DUSP1, EMB, FOS, FOSB, GBP5, GZMK, IFNGR1, IL7R, JUN, JUNB, KLRB1, LTB, MAF, NABP1, SLAMF1, STAT1

Column: mmc10.xlsx-Cluster_15-Unnamed_0
Genes (420): ABHD5, ACAP2, ACTB, ACTR2, ADA2, ADAP2, ADGRE2, ADISSP, AHR, ALDH1A1, ANXA13, ANXA5, AP1S2, AP2S1, AP5B1, APAF1, APLP2, APOBEC3A, ARAP1, ARHGEF40, ARID3A, ARPC1B, ARPC3, ARPC5, ARRB1, ARRB2, ASAH1, ASGR1, ASGR2, ATG16L2, ATG3, ATP5MJ, ATP6V0B, ATP6V0C, ATP6V0D1, ATP6V1A, ATP6V1B2, BACH1, BID, BLVRA, BMP2K, BNIP3L, BRI3, BST1, C19orf38, C1orf162, C5AR1, C9orf72, CALM2, CAMKK2, CAPZA2, CARD16, CASP1, CCDC88A, CCNY, CCR1, CCR2, CD14, CD163, CD1D, CD300E, CD300LF, CD302, CD33, CD36, CD44, CD55, CD68, CD86, CD93, CDA, CEBPA, CEBPB, CERT1, CFD, CFP, CHP1, CHST15, CIMAP1B, CKAP4, CLEC12A, CLEC4A, CLEC4E, CLEC7A, CLTC, CMTM6, CNPY3, CORO1C, COTL1, CPPED1, CPVL, CREB5, CREG1, CRTAP, CSF1R, CSF2RA, CSF2RB, CSF3R, CST3, CSTA, CTNNA1, CTSA, CTSB, CTSS, CUX1, CYFIP1, CYP1B1, CYRIA, DAZAP2, DICER1, DMXL2, DOCK5, DPYD, DPYSL2, EHBP1L1, EIF4A1, EIF4EBP1, EMILIN2, ENTPD1, EPB41L3, ERC2, EVI2A, EVI5, F13A1, FAM120A, FAR1, FBXL5, FCGR2A, FCGRT, FCN1, FES, FGD4, FGL2, FKBP15, FKBP1A, FOLR3, FOSL2, FPR1, FRAT2, FTL, GAA, GABARAP, GAPDH, GAS7, GASK1B, GCA, GLIPR1, GLIPR2, GLRX, GLUL, GNAI2, GNAQ, GNB2, GNB4, GNG5, GNS, GPBAR1, GRB2, GRINA, GRK3, GRN, GSTO1, H3-3A, HCK, HEXB, HIPK3, HLA-DRA, HNMT, HRH2, HSBP1, HSPA1A, IER3, IGSF6, IL13RA1, IL17RA, IL1B, IL6R, IMPA2, IMPDH1, IRAK3, IRS2, ITGA2B, ITPRIPL2, KCNE3, KCNK6, KCTD12, KIAA0513, KIAA0930, KLF4, KYNU, LACTB, LAMP2, LAMTOR1, LAMTOR4, LAP3, LAPTM5, LGALS14, LGALS2, LGALS9, LILRA1, LILRA2, LILRA5, LILRB1, LILRB2, LILRB3, LMO2, LPCAT2, LPGAT1, LRP1, LRRC25, LRRFIP1, LRRK2, LSP1, LST1, LTA4H, LTBR, LY96, LYZ, MACROH2A1, MAFB, MAN2B1, MANBA, MAP3K11, MAP3K2, MAP3K3, MBOAT7, MCL1, MED13L, MEFV, MEGF9, METTL9, MFSD1, MGAT1, MGST1, MNDA, MPEG1, MSRB1, MTMR11, MTPN, MXD1, MYADM, NADK, NAGA, NAGK, NAIP, NAMPT, NCF2, NCF4, NCKAP1L, NCOA4, NFAM1, NFE2, NHSL2, NICOL1, NLRP12, NLRP3, NOTCH2, NPC2, NRG1, NRGN, NUDT16, NUMB, NUP214, OAS1, OAZ1, OGFRL1, OSBPL11, OSCAR, P2RY13, PADI4, PAK1, PDXK, PECAM1, PGD, PGLS, PICALM, PILRA, PKM, PLAUR, PLBD1, PLCB2, PLEC, PLEKHB2, PLSCR1, PLXDC2, PLXNB2, PLXNC1, POLE4, PPM1F, PPT1, PRAM1, PRELID1, PRKCD, PSAP, PTAFR, PTPRE, PYCARD, PYGL, QKI, RAB10, RAB31, RAB32, RAB3D, RAB5IF, RAC1, RASSF2, RASSF4, RBM47, RBP7, RBPJ, RETN, RGS18, RGS2, RHOB, RHOG, RILPL2, RNASE2, RNASE6, RNASEK, RNF13, RNF130, RNF149, RNH1, RTN3, RTN4, RXRA, S100A12, S100A8, S100A9, SAMHD1, SAT1, SCPEP1, SDCBP, SEC11A, SECTM1, SERP1, SERPINA11, SERPINB11, SGK1, SH2B3, SH3BGRL, SH3BP2, SHTN1, SIRPA, SIRPB1, SLC11A1, SLC15A3, SLC24A4, SLC25A37, SLC2A3, SLC31A2, SLC43A2, SLC7A7, SLC8A1, SLCO3A1, SMCO4, SNX10, SNX21, SNX27, SOD2, SORL1, SOX4, SPI1, SPTLC2, STAB1, STAT6, STX11, STXBP2, SULF2, SULT1A1, TALDO1, TBXAS1, TET2, TFEC, TGFBI, THEMIS2, TIMP2, TKT, TLR2, TLR4, TLR8, TMEM167A, TMEM170B, TMEM176A, TMEM176B, TMEM205, TNFAIP2, TNFRSF1B, TNFSF10, TNFSF13, TNFSF13B, TPP1, TRAPPC5, TREM1, TRIOBP, TSPO, TYMP, UBE2D1, UBE2R2, UBXN11, UNC93B1, USP15, USP3, VASP, VCAN, VMP1, VNN2, VSIR, WARS1, WASF2, WASHC4, WDFY2, WSB1, YBX3, ZDHHC7, ZFAND5, ZNF106, ZNF385A, ZNF467, ZYX

Column: mmc10.xlsx-Cluster_15-gene
Genes (514): ABHD5, ACAP2, ACTB, ACTR2, ADA2, ADAP2, ADGRE2, ADISSP, AGTRAP, AHNAK, AHR, AIF1, ALDH1A1, ALDH2, ALOX5, ANXA1, ANXA2, ANXA5, AOAH, AP1S2, AP2S1, AP5B1, APAF1, APLP2, APOBEC3A, APOBR, ARAP1, ARHGEF40, ARID3A, ARPC1B, ARPC3, ARPC5, ARRB1, ARRB2, ASAH1, ASGR1, ASGR2, ATG16L2, ATG3, ATP2B1, ATP5MJ, ATP6V0B, ATP6V0C, ATP6V0D1, ATP6V1A, ATP6V1B2, BACH1, BASP1, BAZ2B, BID, BLVRA, BLVRB, BMP2K, BNIP3L, BRI3, BST1, BTK, C19orf38, C1orf162, C5AR1, C9orf72, CALHM6, CALM2, CAMKK2, CAPG, CAPZA2, CARD16, CASP1, CAST, CCDC88A, CCNY, CCR1, CCR2, CD14, CD163, CD1D, CD300E, CD300LF, CD302, CD33, CD36, CD4, CD44, CD55, CD68, CD74, CD86, CD93, CDA, CEBPA, CEBPB, CEBPD, CERT1, CFD, CFP, CHP1, CHST15, CIITA, CIMAP1B, CKAP4, CLEC12A, CLEC4A, CLEC4E, CLEC7A, CLTC, CMTM6, CNPY3, CORO1C, COTL1, CPPED1, CPVL, CREB5, CREG1, CRTAP, CSF1R, CSF2RA, CSF2RB, CSF3R, CST3, CSTA, CTBP2, CTNNA1, CTSA, CTSB, CTSD, CTSH, CTSS, CTSZ, CUX1, CYBA, CYBB, CYFIP1, CYP1B1, CYRIA, DAPP1, DAZAP2, DICER1, DMXL2, DOCK5, DPYD, DPYSL2, DUSP1, DUSP6, EFHD2, EHBP1L1, EIF4A1, EIF4EBP1, EMILIN2, ENTPD1, EPB41L3, EVI2A, EVI2B, EVI5, F13A1, FAM120A, FAR1, FBXL5, FCER1G, FCGR2A, FCGRT, FCN1, FES, FGD2, FGD4, FGL2, FGR, FKBP15, FKBP1A, FLNA, FOLR3, FOS, FOSB, FOSL2, FPR1, FRAT2, FTH1, FTL, GAA, GABARAP, GAPDH, GAPT, GAS7, GASK1B, GCA, GLIPR1, GLIPR2, GLRX, GLUL, GNAI2, GNAQ, GNB2, GNB4, GNG5, GNS, GPBAR1, GRB2, GRINA, GRK3, GRN, GSTO1, GSTP1, H3-3A, HCK, HEXB, HHEX, HIPK3, HLA-DMA, HLA-DMB, HLA-DPA1, HLA-DPB1, HLA-DQB1, HLA-DRA, HLA-DRB1, HLA-DRB5, HMOX1, HNMT, HRH2, HSBP1, HSPA1A, IER3, IFI30, IFITM3, IFNGR1, IFNGR2, IGSF6, IL13RA1, IL17RA, IL1B, IL6R, IMPA2, IMPDH1, IQGAP1, IRAK3, IRS2, ITGAM, ITGAX, ITGB2, ITPRIPL2, JAML, JUNB, KCNE3, KCNK6, KCTD12, KIAA0513, KIAA0930, KLF4, KYNU, LACTB, LAMP2, LAMTOR1, LAMTOR4, LAP3, LAPTM5, LAT2, LCP1, LGALS1, LGALS2, LGALS3, LGALS9, LILRA1, LILRA2, LILRA5, LILRB1, LILRB2, LILRB3, LMO2, LPCAT2, LPGAT1, LRP1, LRRC25, LRRFIP1, LRRK2, LSP1, LST1, LTA4H, LTBR, LY86, LY96, LYL1, LYN, LYST, LYZ, MACROH2A1, MAFB, MAN2B1, MANBA, MAP3K1, MAP3K2, MAP3K3, MARCKS, MBOAT7, MCL1, MED13L, MEF2C, MEFV, MEGF9, METTL9, MFSD1, MGAT1, MGST1, MIS18BP1, MNDA, MPEG1, MS4A6A, MS4A7, MSRB1, MTMR11, MTPN, MXD1, MYADM, MYO1F, NADK, NAGA, NAGK, NAIP, NAMPT, NCF1, NCF2, NCF4, NCKAP1L, NCOA4, NFAM1, NFE2, NHSL2, NICOL1, NLRP12, NLRP3, NOTCH2, NPC2, NRG1, NRGN, NUDT16, NUMB, NUP214, OAS1, OAZ1, OGFRL1, OSBPL11, OSCAR, P2RY13, PABPC1, PADI4, PAK1, PDXK, PECAM1, PGD, PGLS, PICALM, PILRA, PKM, PLAUR, PLBD1, PLCB2, PLEC, PLEKHB2, PLEKHO1, PLSCR1, PLXDC2, PLXNB2, PLXNC1, POLE4, POU2F2, PPM1F, PPT1, PRAM1, PRELID1, PRKCD, PSAP, PTAFR, PTPRE, PYCARD, PYGL, QKI, RAB10, RAB11FIP1, RAB31, RAB32, RAB3D, RAB5IF, RAC1, RASSF2, RASSF4, RBM47, RBP7, RBPJ, RETN, RGS18, RGS2, RHOB, RHOG, RHOQ, RILPL2, RNASE2, RNASE6, RNASEK, RNF13, RNF130, RNF149, RNH1, RTN3, RTN4, RXRA, S100A10, S100A11, S100A12, S100A4, S100A6, S100A8, S100A9, SAMHD1, SAT1, SCIMP, SCPEP1, SDCBP, SEC11A, SECTM1, SERP1, SERPINA1, SERPINB1, SGK1, SH2B3, SH3BGRL, SH3BP2, SHTN1, SIRPA, SIRPB1, SKAP2, SLC11A1, SLC15A3, SLC16A3, SLC24A4, SLC25A37, SLC2A3, SLC31A2, SLC43A2, SLC7A7, SLC8A1, SLCO3A1, SMCO4, SNX10, SNX2, SNX27, SOD2, SORL1, SOX4, SPI1, SPTLC2, SRGN, STAB1, STAT6, STX11, STX7, STXBP2, SULF2, SULT1A1, SYK, TALDO1, TBXAS1, TCIRG1, TET2, TFEC, TGFBI, THEMIS2, TIMP1, TIMP2, TKT, TLR2, TLR4, TLR8, TMEM154, TMEM167A, TMEM170B, TMEM176A, TMEM176B, TMEM205, TMT1A, TNFAIP2, TNFRSF1B, TNFSF10, TNFSF13, TNFSF13B, TPP1, TRAPPC5, TREM1, TRIOBP, TSPO, TYMP, TYROBP, UBE2D1, UBE2R2, UBXN11, UNC93B1, USP15, USP3, VASP, VCAN, VIM, VMP1, VNN2, VSIR, WARS1, WASF2, WASHC4, WDFY2, WSB1, YBX3, ZDHHC7, ZEB2, ZFAND5, ZFP36L1, ZNF106, ZNF385A, ZNF467, ZYX

Column: mmc10.xlsx-Cluster_16-gene
Genes (74): ACTN4, AOAH, APMAP, ARHGAP9, ARPC5L, CAPN12, CCL3, CCL4, CCL4L2, CCL5, CD160, CD247, CD300A, CD38, CD63, CD69, CD7, CD81, CEBPD, CHST12, CLIC3, CMC1, CTSW, CXCR6, CXXC5, EOMES, FASLG, FCER1G, FGR, FOS, FOSB, GFOD1, GNLY, GSTP1, GZMA, GZMK, HOPX, ID2, IFITM2, IL2RB, JAK1, JUN, KLRB1, KLRC1, KLRC2, KLRC3, KLRD1, KLRF1, KLRK1, LAT2, MATK, MYBL1, NCAM1, NCR1, NKG7, PILRB, PLAC8, PRF1, PTGDR, PTPN12, RAB11FIP1, SPRY2, SPTSSB, SRGN, STK17A, TNFSF14, TXK, TYROBP, UTRN, XBP1, XCL1, XCL2, ZBTB16, ZFP36L1

Column: mmc10.xlsx-Cluster_17-gene
Genes (207): ADAM19, ADAM28, ADK, AFF3, APLP2, APPL1, ARHGAP24, ATP2B1, BACH2, BANK1, BASP1, BCL11A, BCL7A, BIRC3, BLK, BLNK, BLOC1S2, BMP2K, BTG1, BTG2, BTK, BTLA, CALHM6, CAMK2D, CCDC32, CCNG2, CCR6, CD180, CD19, CD200, CD22, CD24, CD37, CD40, CD52, CD55, CD72, CD74, CD79A, CD79B, CD83, CDCA7L, CHPT1, CIITA, COBLL1, COL19A1, CTSH, CTSZ, CXCR4, CXXC5, CYB561A3, CYBB, DAPP1, DGKD, DNAJC10, DRAM2, E2F5, EAF2, EBF1, EGR1, FADS3, FAM3C, FAM43A, FCER2, FCGR2B, FCHSD2, FCMR, FCRL1, FCRL2, FCRL5, FCRLA, FGD2, FOS, FOSB, FOXP1, GAPT, GGA2, GNG7, GRB2, GRK3, HHEX, HLA-DMA, HLA-DMB, HLA-DOA, HLA-DOB, HLA-DPA1, HLA-DPB1, HLA-DQA1, HLA-DQA2, HLA-DQB1, HLA-DRA, HLA-DRB1, HLA-DRB5, HVCN1, ID3, IER2, IFNGR2, IFT57, IL4R, IRF8, ISG20, ITPR1, JUN, JUNB, JUND, KCNG1, KIAA0040, LAPTM5, LAT2, LMBRD1, LTA4H, LTB, LY86, LYL1, LYN, MAP3K1, MARCKSL1, MBD4, MEF2C, METTL8, MICAL3, MS4A1, MTPN, MTSS1, MZB1, NCF1, NIBAN3, ORAI2, P2RX5, P2RY10, PALM2AKAP2, PARP14, PAWR, PAX5, PCDH9, PDLIM1, PHACTR1, PKIG, PLAC8, PLEKHA2, PLEKHF2, PLPP5, PMEPA1, PNOC, POLD4, POU2AF1, POU2F2, PPM1K, PRKCB, PTPN6, PXK, QRSL1, RAB30, RALGPS2, RASGRP2, RASGRP3, RCSD1, REL, RIPOR2, RNASE6, RPL18A, RPS11, RUBCNL, SAV1, SCIMP, SCPEP1, SEC62, SEL1L3, SELL, SESTD1, SIAH2, SMAP2, SMC6, SMIM14, SNX2, SNX22, SNX29, SNX3, SP100, SP110, SP140, SPIB, STAP1, STRBP, STX7, SWAP70, SYK, SYPL1, TAPT1, TCF4, TCL1A, TLR10, TMEM154, TMT1A, TNFRSF13C, TPD52, TRIM38, TSPAN13, TSPAN33, USP6NL, UVRAG, VAV3, VPREB3, WASHC4, YBX3, ZCCHC7, ZFP36L1

Column: mmc10.xlsx-Cluster_18-gene
Genes (16): AIF1, C1QA, C1QB, C1QC, CCR7, FTH1, FTL, IFI27, LDHB, LEF1, MARCO, MS4A7, NOSIP, RCAN3, SELENOP, SLC40A1

Column: mmc10.xlsx-Cluster_19-Unnamed_0
Genes (416): ACAT2, ACTG1, ACTR3, ADA, ADRM1, AKR7A2, ALYREF, ANAPC11, ANAPC15, ANP32A, ANP32B, ANP32E, ANXA6, AP2M1, APOBEC3C, ARHGDIA, ARHGDIB, ARL6IP1, ARL6IP4, ARPC4, ASF1B, ASPM, ATAD2, ATAD5, ATP5F1A, ATP5F1B, ATP5F1C, ATP5F1D, ATP5IF1, ATP5MC3, ATP5MF, ATP5PB, ATP5PF, AURKA, AURKAIP1, AURKB, BACC1, BANF1, BARD1, BAX, BBLN, BIRC5, BLOC1S1, BRCA1, BRCA2, BUB1, BUB3, BUD31, CACYBP, CALM3, CALR, CAP1, CAPZB, CARHSP1, CBX5, CCDC167, CCDC28B, CCNA2, CCNB1, CCNB2, CCT3, CCT5, CCT6A, CCT7, CCT8, CD59, CDC20, CDC6, CDCA5, CDCA8, CDK1, CDK2AP2, CDKN2C, CDKN3, CDT1, CENPE, CENPF, CENPH, CENPK, CENPM, CENPN, CENPU, CENPW, CENPX, CEP55, CFL1, CHAF1A, CHCHD2, CHEK1, CHMP2A, CKAP2, CKAP2L, CKS1B, CKS2, CLSPN, CLTA, COMMD4, COPE, CORO1A, COX5A, COX6A1, COX6B1, COX8A, CSNK2B, CXCR3, CYC1, DAZAP1, DCTN2, DCTN3, DCTPP1, DDT, DDX39A, DEK, DHFR, DLGAP5, DNAJC9, DNMT1, DTYMK, DUT, DYNC2I2, DYNLL1, E2F1, EBP, ECH1, EIF3I, EIF5A, ENO1, ERH, ESCO2, ETFB, EZH2, FABP5, FAM111A, FAM111B, FANCI, FBXO5, FDPS, FEN1, FIBP, GET3, GGCT, GINS2, GLRX5, GMNN, GMPS, GTF3C6, GTSE1, GUK1, H1-10, H1-2, H1-3, H1-4, H1-5, H2AC20, H2AJ, H2AX, H2AZ1, H2AZ2, H4C3, HDAC1, HDGF, HELLS, HINT2, HIRIP3, HJURP, HMGA1, HMGB1, HMGB2, HMGB3, HMGN1, HMGN2, HMMR, HNRNPA2B1, HNRNPA3, HNRNPAB, HNRNPC, HNRNPD, HNRNPF, HNRNPM, HNRNPR, HSP90AA1, HSPA5, HSPA8, HSPD1, IDH2, IFI16, ILF2, ISG15, ITGB1BP1, JPT1, KIF11, KIF15, KIF20B, KIF22, KIF23, KIF2C, KIFC1, KNL1, KPNA2, LAG3, LBR, LDHA, LIG1, LMNB1, LSM2, LSM3, LSM4, LSM5, LSM7, LY6E, MAD2L1, MAD2L2, MAP2K2, MAZ, MCM3, MCM4, MCM5, MCM6, MCM7, MDH2, MEA1, MIEN1, MIF, MKI67, MRPL11, MRPL12, MRPL23, MRPL27, MRPL28, MRPL51, MRPS24, MRPS34, MSH6, MSN, MT2A, MYBL2, MYL6, MZT2A, MZT2B, NAA38, NASP, NCAPD3, NCAPG, NDC80, NDUFA11, NDUFA12, NDUFA13, NDUFA2, NDUFA6, NDUFB10, NDUFB11, NDUFB8, NDUFB9, NDUFS6, NDUFS7, NDUFS8, NDUFV1, NDUFV2, NEDD8, NGFR, NHP2, NME1, NME2, NSD2, NUCKS1, NUCLEOLIN, NUDC, NUDT1, NUF2, NUSAP1, ORC6, P4HB, PA2G4, PARK7, PARP1, PCLAF, PCNA, PDIA6, PGAM1, PGK1, PHB1, PHB2, PHF19, PIN1, PLK1, PMF1, POLR2E, POLR2G, POMP, POP4, PPDPF, PPIA, PPM1G, PPP1CA, PPP1R7, PRC1, PRDX2, PSMA2, PSMA4, PSMA6, PSMA7, PSMB1, PSMB10, PSMB2, PSMB3, PSMB6, PSMB7, PSMB8, PSMB9, PSMC3, PSMC5, PSMD13, PSMD2, PSMD8, PSME1, PSME2, PTMA, PTTG1, PXMP2, RABL6, RAC2, RAD21, RAD51AP1, RALY, RAN, RANBP1, RBBP7, RBM3, RBM8A, RFC2, RFC4, RHOA, RNASEH2C, RPA3, RRM1, RRM2, RTRAF, SAC3D1, SDF2L1, SERBP1, SERF2, SERPINB12, SET, SF3B5, SFPQ, SGO2, SIVA1, SKA2, SLBP, SLC25A3, SLC25A5, SMC1A, SMC2, SMC3, SMC4, SMS, SNRNP25, SNRPA, SNRPA1, SNRPB, SNRPC, SNRPD1, SNRPG, SPC25, SRSF2, SRSF3, SSRP1, STMN1, STOML2, SUB1, SUMO3, SUPT16H, SUZ12, TACC3, TCF19, THRAP3, TK1, TKT, TMEM106C, TMPO, TOP2A, TPI1, TPM4, TPX2, TRAPPC1, TRAPPC2L, TUBA1B, TUBA1C, TUBB, TUBB4B, TUFM, TXNDC17, TXNL4A, TYMS, UBB, UBE2C, UBE2L3, UBE2S, UBE2T, UCP2, UFD1, UHRF1, UQCRC1, UQCRFS1, USP1, VCP, VDAC1, VDAC3, WDR1, WDR76, WEE1, XRCC5, XRCC6, YBX1, YWHAE, ZWINT

Column: mmc10.xlsx-Cluster_19-gene
Genes (474): ABI3, ACAA2, ACAT2, ACTB, ACTG1, ACTR3, ADA, ADRM1, AKR7A2, ALYREF, ANAPC11, ANAPC15, ANP32A, ANP32B, ANP32E, ANXA2, ANXA5, ANXA6, AP2M1, AP2S1, APOBEC3C, ARHGDIA, ARHGDIB, ARL6IP1, ARL6IP4, ARPC1B, ARPC2, ARPC4, ARPC5, ARPC5L, ASF1B, ASPM, ATAD2, ATAD5, ATP5F1A, ATP5F1B, ATP5F1C, ATP5F1D, ATP5IF1, ATP5MC3, ATP5MF, ATP5PB, ATP5PF, AURKA, AURKAIP1, AURKB, BACC1, BANF1, BARD1, BAX, BBLN, BIRC5, BLOC1S1, BRCA1, BRCA2, BSG, BUB1, BUB3, BUD31, C12orf75, CACYBP, CALM3, CALR, CAP1, CAPZB, CARHSP1, CBX5, CCDC167, CCDC28B, CCL3, CCNA2, CCNB1, CCNB2, CCT3, CCT5, CCT6A, CCT7, CCT8, CD27, CD38, CD59, CD7, CD81, CDC20, CDC6, CDCA5, CDCA8, CDK1, CDK2AP2, CDKN2C, CDKN3, CDT1, CENPE, CENPF, CENPH, CENPK, CENPM, CENPN, CENPU, CENPW, CENPX, CEP55, CFL1, CHAF1A, CHCHD2, CHEK1, CHMP2A, CKAP2, CKAP2L, CKS1B, CKS2, CLIC1, CLSPN, CLTA, COMMD4, COPE, CORO1A, COTL1, COX5A, COX6A1, COX6B1, COX8A, CRIP1, CSNK2B, CXCR3, CYC1, DAZAP1, DBI, DCTN2, DCTN3, DCTPP1, DCXR, DDT, DDX39A, DEK, DHFR, DLGAP5, DNAJC9, DNMT1, DTYMK, DUT, DYNC2I2, DYNLL1, E2F1, EBP, ECH1, EIF3I, EIF4A1, EIF5A, ENO1, ERH, ESCO2, ETFB, EZH2, FABP5, FAM111A, FAM111B, FANCI, FBXO5, FCER1G, FDPS, FEN1, FIBP, FKBP1A, FLNA, GAPDH, GET3, GGCT, GINS2, GLRX5, GMNN, GMPS, GNG5, GNLY, GSTO1, GSTP1, GTF3C6, GTSE1, GUK1, GZMA, GZMB, H1-10, H1-2, H1-3, H1-4, H1-5, H2AC20, H2AJ, H2AX, H2AZ1, H2AZ2, H3-3A, H4C3, HDAC1, HDGF, HELLS, HINT2, HIRIP3, HJURP, HMGA1, HMGB1, HMGB2, HMGB3, HMGN1, HMGN2, HMMR, HNRNPA2B1, HNRNPA3, HNRNPAB, HNRNPC, HNRNPD, HNRNPF, HNRNPM, HNRNPR, HSP90AA1, HSPA5, HSPA8, HSPD1, IDH2, IFI16, IL32, ILF2, ISG15, ITGB1BP1, JPT1, KIF11, KIF15, KIF20B, KIF22, KIF23, KIF2C, KIFC1, KNL1, KPNA2, LAG3, LBR, LCP1, LDHA, LGALS1, LIG1, LMNB1, LSM2, LSM3, LSM4, LSM5, LSM7, LY6E, MACROH2A1, MAD2L1, MAD2L2, MAP2K2, MAZ, MCM3, MCM4, MCM5, MCM6, MCM7, MDH2, MEA1, MIEN1, MIF, MKI67, MRPL11, MRPL12, MRPL23, MRPL27, MRPL28, MRPL51, MRPS24, MRPS34, MSH6, MSN, MT2A, MYBL2, MYL6, MZT2A, MZT2B, NAA38, NASP, NCAPD3, NCAPG, NDC80, NDUFA11, NDUFA12, NDUFA13, NDUFA2, NDUFA6, NDUFB10, NDUFB11, NDUFB2, NDUFB7, NDUFB8, NDUFB9, NDUFS6, NDUFS7, NDUFS8, NDUFV1, NDUFV2, NEDD8, NHP2, NKG7, NME1, NME2, NSD2, NUCB2, NUCKS1, NUCLEOLIN, NUDC, NUDT1, NUF2, NUSAP1, ORC6, P4HB, PA2G4, PARK7, PARP1, PCLAF, PCNA, PDIA3, PDIA6, PFN1, PGAM1, PGK1, PGLS, PHB1, PHB2, PHF19, PIN1, PKM, PLK1, PMF1, POLR2E, POLR2G, POMP, POP4, PPDPF, PPIA, PPM1G, PPP1CA, PPP1R7, PRC1, PRDX1, PRDX2, PRELID1, PRF1, PSMA2, PSMA4, PSMA6, PSMA7, PSMB1, PSMB10, PSMB2, PSMB3, PSMB6, PSMB7, PSMB8, PSMB9, PSMC3, PSMC5, PSMD13, PSMD2, PSMD8, PSME1, PSME2, PTMA, PTTG1, PXMP2, PYCARD, RABL6, RAC1, RAC2, RAD21, RAD51AP1, RALY, RAN, RANBP1, RBBP7, RBM3, RBM8A, RFC2, RFC4, RHOA, RHOG, RNASEH2C, RPA3, RRM1, RRM2, RTRAF, S100A10, SAC3D1, SDF2L1, SERBP1, SERF2, SERPINB1, SET, SF3B5, SFPQ, SGO2, SH3BGRL3, SIVA1, SKA2, SLBP, SLC25A3, SLC25A5, SMC1A, SMC2, SMC3, SMC4, SMS, SNRNP25, SNRPA, SNRPA1, SNRPB, SNRPC, SNRPD1, SNRPG, SPC25, SRSF2, SRSF3, SSRP1, STMN1, STOML2, SUB1, SUMO3, SUPT16H, SUZ12, TACC3, TALDO1, TCF19, THRAP3, TK1, TKT, TLN1, TMEM106C, TMPO, TOP2A, TPI1, TPM4, TPX2, TRAPPC1, TRAPPC2L, TUBA1B, TUBA1C, TUBB, TUBB4B, TUFM, TXNDC17, TXNL4A, TYMS, UBB, UBE2C, UBE2L3, UBE2S, UBE2T, UCP2, UFD1, UHRF1, UQCRC1, UQCRFS1, USP1, VCP, VDAC1, VDAC3, VIM, WDR1, WDR76, WEE1, XRCC5, XRCC6, YBX1, YWHAE, YWHAH, YWHAQ, ZWINT

Column: mmc10.xlsx-Cluster_20-gene
Genes (115): ACAA2, ACTB, ACTG1, ACTR3, ALB, APRT, ARPC3, ARPC5L, ATP5F1E, ATP5MG, CCL3, CCL4, CCL4L2, CD160, CEBPD, CFL1, CHCHD2, CLIC1, CLIC3, CMC1, COMMD6, CORO1A, COX6A1, COX6C, COX8A, CXXC5, DBI, DENND2D, EFHD2, EIF3G, EIF4A1, ELOB, EOMES, FCER1G, FHL3, GAPDH, GNAS, GSN, GSTP1, GYG1, H3-3A, H3-3B, HMGN1, HMGN3, HNRNPK, HSP90AA1, HSP90AB1, ID2, IFITM2, IFITM3, IRF8, KLRB1, KLRF1, LCP1, MATK, MIF, MYL12A, MYL12B, MYL6, NDUFB2, NKG7, NME2, OAZ1, OST4, OSTF1, PARK7, PDCD4, PDLIM1, PFN1, PIP4K2A, PLAAT4, PLAC8, PLEKHF1, PNRC1, POLR2G, POLR2L, PPIA, PRDX5, PRELID1, PSME1, PSME2, PTMA, RAB11FIP1, RAC2, RAN, RCBTB2, RHOA, RHOC, SEPTIN7, SERBP1, SERF2, SET, SH2D1A, SPRY2, SRP14, STK17A, SUB1, SUMO2, TIGIT, TLE1, TMA7, TMEM141, TMSB4X, TOX2, TPI1, TYROBP, UBB, UBL5, UQCR10, UQCR11, VAMP8, XCL1, XCL2, YBX1, YWHAH

Column: mmc10.xlsx-Cluster_21-gene
Genes (36): ACTB, ACTG1, ALB, ARPC3, ATP5F1E, ATP5MG, CFL1, CHCHD2, CLIC1, COX8A, FABP5, GAPDH, GUK1, IL32, KLRB1, MIF, MYL12A, MYL12B, MYL6, OST4, PFN1, PLAAT4, PPDPF, PSMA7, PSMB9, PSME1, PSME2, RHOA, RPL36AL, RPS29, S100A4, SERF2, TMA7, TMSB4X, UBL5, UQCR11

Column: mmc10.xlsx-Cluster_22-gene
Genes (261): ACTB, ADAP2, ADISSP, AIF1, AKR1A1, ALB, ALDH1A1, ALDH2, ANXA5, AP1S2, AP2S1, APOC1, APOE, ARPC1B, ARPC3, ARPC5, ATOX1, ATP5F1E, ATP5MC3, ATP5MF, ATP6V1B2, ATP6V1F, BASP1, BATF3, BEX4, BID, BLOC1S1, BLVRA, BLVRB, BRI3, C1QA, C1QB, C1QC, C1orf162, C1orf54, CALHM6, CALM2, CALM3, CAPZA2, CAT, CBR1, CCDC88A, CCND1, CD163, CD5L, CD68, CD74, CDK2AP1, CEBPB, CEBPD, CFD, CFP, CHCHD10, CLEC10A, CLEC9A, CLIC2, CLTA, CORO1B, COTL1, COX8A, COXFA4, CPVL, CREG1, CRYL1, CST3, CSTB, CTNNA1, CTSB, CTSH, CTSS, CTSZ, CYBB, CYFIP1, DAB2, DBNDD2, DDAH2, DNASE1L3, DNPH1, DPYSL2, DYNLL1, EIF4A1, EPB41L2, EPB41L3, ETS2, ETV5, FABP5, FBP1, FCER1G, FCGR3A, FCGRT, FEZ2, FGL2, FKBP1A, FOLR2, FRMD4B, FSCN1, FTH1, FTL, FUOM, GABARAP, GAPDH, GDI2, GLRX, GLUL, GNAS, GNB4, GNG10, GNG5, GNPDA1, GPX4, GRN, GSN, GSTO1, GSTP1, H2AJ, HCK, HEBP1, HLA-DMA, HLA-DMB, HLA-DPA1, HLA-DPB1, HLA-DQA1, HLA-DQA2, HLA-DQB1, HLA-DRA, HLA-DRB1, HLA-DRB5, HMOX1, HNMT, IDO1, IFI27, IFI30, IFIT1, IFIT3, IFITM3, IFNGR2, IFT74, IGSF6, IL18, IRF8, ITLN1, KCTD12, LAMTOR1, LAMTOR2, LAMTOR4, LAP3, LGALS1, LGALS2, LGALS3, LGALS9, LIPA, LMO2, LST1, LY86, LY96, LYN, LYZ, MACROH2A1, MAFB, MARCKS, MARCKSL1, MARCO, MGLL, MNDA, MPEG1, MPP1, MS4A4A, MS4A6A, MS4A7, MSRB2, MYL6, NAGK, NANS, NCF2, NCF4, NCOA4, NINJ1, NME2, NPC2, NPL, OAS1, OAZ1, OAZ2, PAK1, PCBD1, PGLS, PIK3AP1, PLCG2, PLEKHO1, PLSCR1, POMP, PPP1R14B, PRDX1, PRDX5, PRELID1, PSAP, PSME2, PTMS, PYCARD, PYGL, QPRT, RAB20, RAB31, RAB32, RAB5C, RAC1, RBP7, RFK, RHOA, RHOG, RNASE6, RNF130, RNH1, RXRA, S100A11, SAMHD1, SAT1, SCN1B, SDCBP, SELENOP, SERF2, SERPINA1, SERPINB6, SH3BGRL, SHTN1, SLC25A5, SLC40A1, SLC7A7, SMCO4, SMS, SNAP23, SNX10, SNX2, SNX3, SNX9, SPATS2L, SPI1, SRP14, SWAP70, TAGLN2, TALDO1, TKT, TMEM14C, TMSB10, TMSB4X, TNFSF13B, TUBA1B, TXN, TYMP, TYROBP, UCP2, VAMP5, VAMP8, VCAM1, VIM, VSIG4, YBX1, YBX3, YWHAE, YWHAH, ZNF385A

Column: mmc10.xlsx-Cluster_23-Unnamed_0
Genes (231): A2M, ACKR5, ACP5, ADGRF5, ADGRL4, ADIRF, AFAP1L1, AFDN, AKAP12, AKAP19, ALDH6A1, ANPEP, APP, ARHGAP29, ARHGEF12, ARL2, ARL4A, ARL4D, ARPC1A, BEX3, C11orf96, C1QTNF1, C7, CALCRL, CALD1, CAV1, CAV2, CAVIN1, CAVIN2, CCL14, CCL23, CD151, CDH5, CDKN1C, CETP, CLDN5, CLEC1B, CLEC4G, CLEC4M, CLIC4, CMTM8, CNN3, COL4A1, COL4A2, COL6A2, COPRS, COX7A1, CPNE2, CRACR2B, CRHBP, CRIM1, CRIP2, CSRP1, CTNNAL1, CTSL, CXCL16, CYSTM1, CYYR1, DHRS4L2, DLC1, DUSP5, ECM1, ECSCR, EFNB2, EGFL7, EHD3, ELK3, EMCN, EMILIN1, ENG, EPAS1, EPHX1, ESAM, EVA1B, EVI2B, EXOC3L2, F2R, F8, FAM167B, FCHO2, FCN2, FCN3, FERMT2, FEZ1, FHL1, FLT1, FXYD6, FZD4, GAS6, GATA4, GBP4, GJA4, GLO1, GNG11, GNG12, GPX3, HES1, HIBCH, HIF1A, HOMER3, HSPG2, HYAL2, ID1, IFT25, IGFBP4, IL13RA2, IL1R1, IL33, INMT, INSR, JAM2, KANK3, KDR, KLF7, LAMB2, LEPROT, LGALS3BP, LGMN, LIFR, LIMCH1, LIMS2, LRMDA, LRRFIP2, LTC4S, LXN, LYVE1, MAP1LC3A, MEIS2, MGST2, MRC1, MYCT1, MYO10, MYO1C, NDUFA8, NECTIN2, NFIA, NFIB, NFKBIA, NHERF2, NOSTRIN, NPDC1, NPL, NPY1R, NR2F1, NR2F2, NRN1, NRP1, NRP2, NTN4, NUPR1, OIT3, PDE2A, PDK4, PEA15, PELO, PGM5, PIM3, PLIN2, PLK2, PLPP1, PLPP3, PLTP, PLXND1, PPFIBP1, PPP1R14A, PPP2CB, PRCP, PREX2, PRXL2A, PSMB5, PTPRB, PVALB, RALB, RAMP2, RAMP3, RAPGEF5, RASIP1, RASSF9, RBP1, RDX, RELN, RNASE1, ROBO4, RPP25, RRAS, S100A13, S100A16, SC5D, SDCBP2, SELENOW, SEMA6A, SEPTIN10, SERPING1, SH3BP5, SHANK3, SHE, SLC27A3, SLC7A8, SMTN, SNCG, SNX5, SOCS2, SOX18, SPARC, ST6GAL1, STAB2, TAMALIN, TCEAL9, TCIM, TCN2, TEK, TFPI, TFPI2, TGFBR2, TGM2, THBD, TIE1, TIMP3, TINAGL1, TJP1, TM4SF1, TM4SF18, TMEM204, TMEM37, TP53I11, TSC22D1, TSPAN4, TSPAN7, VMO1, WARS1, WASL
